Source: Rummagene, which extracts columns of genes from supplementary tables. Genes are given as human symbols even where the study used another organism, and not in the table's order.

Genes (48): ARAF ATR BRAF CDK10 CDK14 CDK15 CDK17 CDK2 CDK3 CDK4 CDK5 CDK6 CDK7 CDK9 CDKL1 CDKL2 CDKL5 CHEK1 CHEK2 COQ8A DAPK2 DAPK3 MAPK1 MAPK10 MAPK14 MAPK15 MAPK3 MAPK7 MAPK8 MAPK9 MAPKAPK2 MAPKAPK3 PAK1 PKD1 PRKG1 PRKG2 PRKX RAF1 ROCK1 ROCK2 RPS6KA2 RPS6KA3 RPS6KA4 RPS6KA5 RPS6KL1 SGK2 TBK1 TEX14
Column: elife-97165-fig5-data1.xlsx-Figure_5C-Kinase_Name; elife-97165-fig7-data1.xlsx-Figure_7C-Kinase_Name; elife-97165-fig7-figsupp1-data1.xlsx-Figure_7-figure_supplement_1C-Kinase_Name

Paper: PMC12014130
